Paper: PMC13399542
Gene lists read by software from the paper's tables and supplementary files (Rummagene). Names were converted to human gene symbols, whatever the organism studied; row order is not kept.

Column: v1.xml-Table_1-Target_gene; v2.xml-Table_1-Target_gene
Genes (8): ACTB, BCL2, CCND1, CD44, MYB, MYC, PAK1, PUM1

Column: MOL2-9999-0-s010.xlsx-LTED_vs_parental-Omnipath_Kinase; MOL2-20-2764-s014.xlsx-LTED_vs_parental-Omnipath_Kinase
Genes (139): AKT1, AKT2, AKT3, ARAF, ATM, ATR, AURKA, AURKB, BMPR1A, BRAF, BUB1, CAMK2A, CAMK2B, CAMK2D, CAMK2G, CAMK4, CDC7, CDK1, CDK10, CDK12, CDK13, CDK16, CDK17, CDK18, CDK19, CDK2, CDK20, CDK3, CDK4, CDK5, CDK6, CDK7, CDK8, CDK9, CDKL5, CHEK1, CHEK2, CHUK, CLK1, CLK2, CLK3, CSNK1A1, CSNK1D, CSNK1E, CSNK2A1, CSNK2A2, CSNK2B, DYRK1A, DYRK2, EEF2K, GSK3A, GSK3B, HIPK2, IKBKB, IKBKE, MAP2K1, MAP3K7, MAP3K8, MAPK1, MAPK10, MAPK11, MAPK12, MAPK13, MAPK14, MAPK15, MAPK3, MAPK4, MAPK6, MAPK7, MAPK8, MAPK9, MAPKAPK2, MAPKAPK5, MARK2, MARK3, MELK, MTOR, NEK3, NLK, NUAK1, PAK1, PAK2, PAK4, PDK1, PDPK1, PIM1, PIM2, PIM3, PKN1, PLK1, PLK3, PPM1A, PPP1CA, PPP1CB, PPP1CC, PPP2CA, PPP2CB, PPP3CA, PPP3CB, PPP3CC, PRKAA1, PRKAA2, PRKACA, PRKACB, PRKACG, PRKCA, PRKCB, PRKCD, PRKCE, PRKCG, PRKCI, PRKCZ, PRKD1, PRKDC, PRKG1, PRKX, RAF1, ROCK1, RPS6KA1, RPS6KA2, RPS6KA3, RPS6KA4, RPS6KA5, RPS6KA6, RPS6KB1, RPS6KB2, RSKR, SGK1, SGK2, SGK3, SRC, SRPK1, SRPK2, STK17A, STK38, TBK1, TTK, UHMK1, WEE1

Column: MOL2-9999-0-s010.xlsx-TAMR_vs_parental-Omnipath_Kinase; MOL2-20-2764-s014.xlsx-TAMR_vs_parental-Omnipath_Kinase
Genes (141): AKT1, AKT2, AKT3, ARAF, ATM, ATR, AURKA, AURKB, BMPR1A, BRAF, BUB1, CAMK2A, CAMK2B, CAMK2D, CAMK2G, CAMK4, CDC7, CDK1, CDK10, CDK12, CDK13, CDK16, CDK17, CDK18, CDK19, CDK2, CDK20, CDK3, CDK4, CDK5, CDK6, CDK7, CDK8, CDK9, CDKL5, CHEK1, CHEK2, CHUK, CLK1, CLK2, CLK3, CSNK1A1, CSNK1D, CSNK1E, CSNK2A1, CSNK2A2, CSNK2B, DYRK1A, DYRK2, EEF2K, GSK3A, GSK3B, HIPK2, IKBKB, IKBKE, MAP2K1, MAP3K7, MAP3K8, MAPK1, MAPK10, MAPK11, MAPK12, MAPK13, MAPK14, MAPK15, MAPK3, MAPK4, MAPK6, MAPK7, MAPK8, MAPK9, MAPKAPK2, MAPKAPK5, MARK2, MARK3, MELK, MTOR, NEK3, NLK, NUAK1, PAK1, PAK2, PAK4, PDK1, PDPK1, PIM1, PIM2, PIM3, PKN1, PLK1, PLK3, PPM1A, PPP1CA, PPP1CB, PPP1CC, PPP2CA, PPP2CB, PPP3CA, PPP3CB, PPP3CC, PRKAA1, PRKAA2, PRKACA, PRKACB, PRKACG, PRKCA, PRKCB, PRKCD, PRKCE, PRKCG, PRKCI, PRKCZ, PRKD1, PRKDC, PRKG1, PRKX, PTPRG, RAF1, RET, ROCK1, RPS6KA1, RPS6KA2, RPS6KA3, RPS6KA4, RPS6KA5, RPS6KA6, RPS6KB1, RPS6KB2, RSKR, SGK1, SGK2, SGK3, SRC, SRPK1, SRPK2, STK17A, STK38, TBK1, TTK, UHMK1, WEE1

Column: MOL2-9999-0-s005.csv--Target_Protein; MOL2-20-2764-s011.csv--Target_Protein
Genes (20): ARHGDIA, ARHGEF2, BAD, BRAF, CTNNB1, CTTN, EIF4H, FLNA, HACE1, MAPK6, MORC2, NF2, PGAM1, PPP1R12A, PPP1R13L, PRKACA, PXN, RAF1, SRSF1, STMN1

Column: MOL2-9999-0-s017.csv--Gene; MOL2-20-2764-s012.csv--Gene
Genes (264): ABCA7, ABL1, ADD1, AGAP2, AJUBA, AKAP11, AKAP17A, AKNA, AMN1, ANK3, ARHGAP17, ARHGAP21, ARHGAP23, ARHGAP30, ARHGEF11, ARK2N, ARPC2, ARPP21, ASPM, ATAD2, ATRX, AVL9, BAZ2A, BCLAF1, BIRC6, BIVM, BRPF1, CAMSAP2, CAPN15, CASKIN2, CCDC120, CCNYL1, CDCA2, CDCA8, CDK11B, CDK13, CDK6, CDKL5, CENPA, CENPV, CEP85, CFTR, CGN, CHERP, CHLSN, CLTC, CORO7, COX7C, CRACD, DAB2IP, DCLK1, DCLK2, DDX17, DDX50, DENND4A, DEPDC7, DGKZ, DIXDC1, DKC1, DLC1, DLG5, DMXL1, DNMT1, DOCK1, DUSP16, ELFN2, EPB41, EPB41L2, EPS8, EPS8L3, EPSTI1, ERCC6, EVA1B, FAM171A1, FBL, FCHSD2, FNBP1, FOSL2, FRA10AC1, FRYL, FXR2, GCOM1, GEM, GJD2, GOLGB1, GPR161, GRHL1, GRK7, GRWD1, GTF3C1, H3-7, HEATR5A, HEPH, HIF1A, HIRIP3, HNF4A, HOXB4, HP1BP3, HSD17B11, HTT, IER2, IL1RAP, INCENP, IQGAP1, IRF2BP2, IRS1, ITGB1BP1, JMY, KAT6A, KBTBD7, KCNN2, KCTD15, KDM2B, KDM3B, KIAA1671, KIF7, KMT2B, LAG3, LARP1, LATS1, LBR, LIMCH1, LINS1, LMO7, LRCH1, LRCH2, LRCH3, LRCH4, LUZP1, MAP7D1, MAP7D3, MAPK8IP3, MAST1, MED14, MEX3D, MIA3, MISP3, MKI67, MKNK2, MORC3, MPRIP, MTSS2, MYO7B, MYOM2, NCOA6, NCOR1, NEK9, NELFE, NF1, NFATC2, NFATC4, NIBAN1, NIN, NOL8, NSD3, NUMA1, OBSCN, OCIAD1, PAG1, PALM, PCLO, PCNT, PCNX1, PDE1C, PDE3A, PDE3B, PELI1, PIGR, PITPNM1, PKD1, PKP1, PKP2, PLEKHG6, PLIN1, POLR2M, POM121, POM121C, POMZP3, PPP1R12A, PPP1R12B, PPP1R12C, PRICKLE1, PRICKLE2, PRICKLE3, PRPF38B, PRRC2A, PTPN13, R3HDM1, RANBP3, RAPGEF1, RASAL3, RASGRP2, RB1, RBM15, RBM15B, RBM6, RBM8A, REPS1, RET, RETSAT, RGL2, RGS10, RGS3, RHBDF1, RNF130, RNF223, RPTOR, RREB1, SACK1B, SACK1H, SAMSN1, SCAF1, SCAF11, SCYL2, SEPTIN1, SETD2, SETD5, SF3B1, SHROOM2, SIPA1L1, SLA, SLC27A3, SMARCC1, SNRPA1, SORBS1, SP1, SPATS2, SRRM1, SRRM2, SRSF2, SRSF7, STARD13, STX18, SUPT16H, SYNE1, TAB1, TANC2, TASOR, TBC1D5, TDRD3, TMEM94, TMPRSS13, TNS3, TOR4A, TRA2A, TRAFD1, TTC39B, TTC7A, USP54, VANGL1, VIPR1, VPS13D, WASHC2A, WASHC2C, WDR26, WT1, YTHDC1, ZFP91, ZFYVE19, ZHX3, ZNF185, ZNF212, ZNF646, ZNF692

Column: MOL2-9999-0-s017.csv--Protein; MOL2-20-2764-s012.csv--Protein
Genes (147): ABCA7, ABL1, ADD1, AGAP2, AJUBA, AKNA, AMN1, ANK3, ARPC2, ASPM, ATAD2, ATRX, AVL9, BAZ2A, BIRC6, BIVM, BRPF1, CDCA2, CDK13, CDK6, CDKL5, CENPA, CENPV, CEP85, CFTR, CHERP, CORO7, COX7C, CRACD, DCLK1, DCLK2, DDX17, DDX50, DGKZ, DKC1, DLG5, DMXL1, DNMT1, DOCK1, EPB41, EPS8, ERCC6, EVA1B, FNBP1, FOSL2, FRYL, FXR2, GEM, GRHL1, GRK7, GRWD1, HEPH, HIF1A, HNF4A, HTR5A, HTT, IER2, IRS1, ITGAM, JMY, KAT6A, KCNN2, KDM2B, KDM3B, KIF7, KMT2B, LAG3, LARP1, LATS1, LBR, LMO7, LRCH1, LRCH2, LRCH3, LRCH4, LUZP1, MAPK8IP3, MAST1, MED14, MEX3D, MISP3, MKNK2, MORC3, MPRIP, MTSS2, MYO7B, MYOM2, NCOA6, NCOR1, NEK9, NELFE, NF1, NIN, NOL8, NSD3, NUMA1, OBSCN, PALM, PCLO, PCNT, PDE1C, PDE3A, PDE3B, PELI1, PIGR, PKD1, PKP1, PKP2, PLIN1, PPP1R12A, PPP1R12B, RB1, RBM15, RBM5, RBM6, RBM8A, REPS1, RET, RGL2, RGS10, RGS3, RPTOR, RREB1, SCYL2, SETD2, SETD5, SF3B1, SP1, SRRM1, SRRM2, SRSF2, SRSF7, STX18, SYNE1, TAB1, TANC2, TASOR, TDRD3, TOR4A, TRA2A, TTC7A, VIPR1, WDR26, WT1, ZFP91, ZFYVE19, ZHX3

Column: MOL2-9999-0-s012.xlsx-parental_PAK1i_vs_DMSO-Omnipath_Kinase; MOL2-20-2764-s005.xlsx-parental_PAK1i_vs_DMSO-Omnipath_Kinase
Genes (130): AKT1, AKT2, AKT3, ATM, ATR, AURKA, AURKB, BUB1, CAMK2A, CAMK2B, CAMK2D, CAMK4, CCNA2, CCNB1, CCNE2, CDC7, CDK1, CDK10, CDK11B, CDK12, CDK13, CDK16, CDK17, CDK18, CDK19, CDK2, CDK20, CDK3, CDK4, CDK5, CDK5R1, CDK6, CDK7, CDK8, CDK9, CHEK1, CHEK2, CHUK, CLK1, CLK2, CLK3, CSNK1A1, CSNK1D, CSNK1E, CSNK2A1, CSNK2A2, CSNK2B, DYRK1A, DYRK2, EEF2K, GSK3A, GSK3B, HIPK2, IKBKE, MAP2K1, MAP3K1, MAP3K13, MAP3K7, MAP3K8, MAPK1, MAPK10, MAPK11, MAPK12, MAPK13, MAPK14, MAPK15, MAPK3, MAPK4, MAPK6, MAPK7, MAPK8, MAPK9, MAPKAPK2, MAPKAPK5, MARK2, MELK, MTOR, NEK3, NLK, PAK1, PAK2, PAK4, PDK1, PDPK1, PIK3C3, PIM1, PKN1, PLK1, PPM1A, PPP1CA, PPP2CA, PPP2CB, PRKAA1, PRKAA2, PRKAB1, PRKAB2, PRKACA, PRKACB, PRKAG1, PRKAG2, PRKAG3, PRKCA, PRKCB, PRKCD, PRKCE, PRKCG, PRKCH, PRKCI, PRKCZ, PRKD1, PRKDC, PRKG1, PRKX, RAF1, ROCK1, RPS6KA1, RPS6KA2, RPS6KA3, RPS6KA4, RPS6KA5, RPS6KB1, RPS6KB2, SGK1, SGK3, SRC, SRPK1, SRPK2, STK17A, TBK1, WEE1

Column: MOL2-9999-0-s012.xlsx-LTED_PAK1i_vs_DMSO-Omnipath_Kinase; MOL2-20-2764-s005.xlsx-LTED_PAK1i_vs_DMSO-Omnipath_Kinase
Genes (147): AKT1, AKT2, AKT3, ARAF, ATM, ATR, AURKA, AURKB, BRAF, BUB1, CAMK2A, CAMK2D, CAMK4, CCNA2, CCNB1, CCND1, CCNE2, CDC7, CDK1, CDK10, CDK11B, CDK12, CDK13, CDK16, CDK17, CDK18, CDK19, CDK2, CDK20, CDK3, CDK4, CDK5, CDK5R1, CDK6, CDK7, CDK8, CDK9, CHEK1, CHEK2, CHUK, CLK1, CLK2, CLK3, CSNK1A1, CSNK1D, CSNK1E, CSNK2A1, CSNK2A2, CSNK2B, DUSP1, DYRK1A, DYRK2, EEF2K, GSK3A, GSK3B, HIPK2, IKBKB, IKBKE, ILK, MAP2K1, MAP2K4, MAP3K1, MAP3K13, MAP3K5, MAP3K7, MAP3K8, MAPK1, MAPK10, MAPK11, MAPK12, MAPK13, MAPK14, MAPK15, MAPK3, MAPK4, MAPK6, MAPK7, MAPK8, MAPK9, MAPKAPK2, MAPKAPK5, MARK2, MELK, MTOR, NEK3, NLK, PAK1, PAK2, PAK4, PDK1, PDPK1, PIM1, PIM2, PKN1, PLK1, PPM1A, PPP1CA, PPP2CA, PPP2CB, PRKAA1, PRKAA2, PRKAB1, PRKAB2, PRKACA, PRKACB, PRKAG1, PRKAG2, PRKAG3, PRKCA, PRKCB, PRKCD, PRKCE, PRKCG, PRKCH, PRKCI, PRKCZ, PRKD1, PRKDC, PRKG1, PRKX, RAF1, RET, ROCK1, RPS6KA1, RPS6KA2, RPS6KA3, RPS6KA4, RPS6KA5, RPS6KA6, RPS6KB1, RPS6KB2, RSKR, SGK1, SGK2, SGK3, SRC, SRPK1, SRPK2, STK17A, STK38, STK38L, TBK1, TRPM7, TTK, UHMK1, ULK1, WEE1

Column: MOL2-9999-0-s012.xlsx-TAMR_PAK1i_vs_DMSO-Omnipath_Kinase; MOL2-20-2764-s005.xlsx-TAMR_PAK1i_vs_DMSO-Omnipath_Kinase
Genes (142): AKT1, AKT2, AKT3, ARAF, ATM, ATR, AURKA, AURKB, BRAF, BUB1, CAMK2A, CAMK2B, CAMK2D, CAMK4, CCNA2, CCNB1, CCND1, CCNE2, CDC7, CDK1, CDK10, CDK11B, CDK12, CDK13, CDK16, CDK17, CDK18, CDK19, CDK2, CDK20, CDK3, CDK4, CDK5, CDK5R1, CDK6, CDK7, CDK8, CDK9, CHEK1, CHEK2, CLK1, CLK2, CLK3, CSNK1A1, CSNK1D, CSNK1E, CSNK2A1, CSNK2A2, CSNK2B, DAPK3, DUSP1, DYRK1A, DYRK2, EEF2K, GSK3A, GSK3B, HIPK2, IKBKE, MAP2K1, MAP3K1, MAP3K13, MAP3K7, MAP3K8, MAPK1, MAPK10, MAPK11, MAPK12, MAPK13, MAPK14, MAPK15, MAPK3, MAPK4, MAPK6, MAPK7, MAPK8, MAPK9, MAPKAPK2, MAPKAPK5, MARK2, MELK, MTOR, NEK3, NLK, NUAK1, PAK1, PAK2, PAK4, PDK1, PDPK1, PIM1, PIM2, PKN1, PLK1, PPM1A, PPP1CA, PPP2CA, PPP2CB, PRKAA1, PRKAA2, PRKAB1, PRKAB2, PRKACA, PRKACB, PRKAG1, PRKAG2, PRKAG3, PRKCA, PRKCB, PRKCD, PRKCE, PRKCG, PRKCH, PRKCI, PRKCZ, PRKD1, PRKDC, PRKG1, PRKX, RAF1, ROCK1, RPS6KA1, RPS6KA2, RPS6KA3, RPS6KA4, RPS6KA5, RPS6KA6, RPS6KB1, RPS6KB2, RSKR, SGK1, SGK2, SGK3, SRC, SRPK1, SRPK2, STK17A, STK38L, TBK1, TTK, UHMK1, ULK1, WEE1
